Source: Rummagene, which extracts columns of genes from supplementary tables. Genes are given as human symbols even where the study used another organism, and not in the table's order.

Genes (11): BBS9 C12orf57 C2 C3 C4A C5 C6 C7 C9 PLAC8 SUPT20H
Column: 11136_2019_Article_2169.nxml--Unnamed_0

Paper: PMC6620238
